Paper: PMC12511327
Gene lists read by software from the paper's tables and supplementary files (Rummagene). Names were converted to human gene symbols, whatever the organism studied; row order is not kept.

Column: 41467_2025_64036_MOESM1_ESM.pdf-1-Gene_symbol
Genes (30): ABCB5, ABCC3, AGRP, B3GNT8, CACNA1C, COL15A1, ESRP2, FN3KRP, HBP1, HERPUD2, ITGBL1, KIF21B, KLHL6, LY96, MINPP1, MMP11, MRGPRF, PDE6B, SLC18B1, TFEB, TMEM254, TMEM273, TMX3, TRIM63, TRPV4, TTC39A, ZBTB47, ZNF124, ZNF324, ZNF468

Column: 41467_2025_64036_MOESM1_ESM.pdf-2-PUSL1
Genes (6): BTBD3, MMP7, PSD4, PTPN22, USP31, WDR46

Column: 41467_2025_64036_MOESM1_ESM.pdf-3-FAM13B
Genes (28): ANKS1B, AZIN1, BAG3, CASK, CPED1, DEMA1, DNAJC13, EEPD1, FNIP1, MOCOS, MPI, MTFP1, MYBBP1A, NDFIP2, NIPSNAP3A, NUDCD2, PAIP1, POP4, PRPS2, RAB4A, RASGRF1, REEP1, RRN3, SAMD4A, SLAMF1, UBQLN2, ZNF526, ZNF780B

Column: 41467_2025_64036_MOESM1_ESM.pdf-4-GMCL1
Genes (27): AP1S3, BRCC3, BRD8, CENPC, COA4, COX18, CREG1, DERL1, HERC2, KCNN4, LRP2, MEPCE, MFSD1, MRPS22, NOAZFP, NOM1, NSUN3, NTM, NUFIP1, PRKCA, SCAI, SH3PXD2B, SRRD, TMEM131, TXNRD2, URB1, VIRMA

Column: 41467_2025_64036_MOESM1_ESM.pdf-5-Gene
Genes (39): BRAF, C3, CCL2, CCL20, CD36, CDKN1A, CEBPB, CXCL1, CXCL2, CXCL3, CXCL8, DUSP1, EGR1, ERBB4, HIF1A, HSPA1A, HSPB1, ICAM1, ID1, ID2, ID3, IL32, JUN, JUNB, KLF4, LMNA, MAPK10, NAMPT, PDZK1IP1, PRKD1, RAC1, RRAD, SOD2, SOX5, SRSF2, TNFRSF1A, TSC22D1, UBC, XBP1

Column: 41467_2025_64036_MOESM1_ESM.pdf-6-MIF
Genes (27): ATXN1, BABAM2, CAT, CD55, DUOXA1, DYRK1A, ERN1, FBP1, FGFR2, GPATCH8, IGFBP4, KDM2A, NSMCE2, PHC2, PPP1R13B, PTTG1, SCMH1, SMC5, SMURF2, SOCS1, SPRY4, SRSF3, TEAD1, THRB, TOP1, WWTR1, ZFP36L1
